Paper: PMC11561242
Source: Rummagene, which extracts columns of genes from supplementary tables. Genes are given as human symbols even where the study used another organism, and not in the table's order.

Column: 41598_2024_Article_78932.nxml-Table_2-Unnamed_0; 41598_2024_Article_78932.nxml-Table_3-Unnamed_0
Genes (6): DST, GC, HYCC1, PC, QPCT, RGN
